Paper: PMC7536273
Source: Rummagene, which extracts columns of genes from supplementary tables. Genes are given as human symbols even where the study used another organism, and not in the table's order.

Column: main.nxml--Gene_symbol
Caption: and the models of partner smoking restricted to non-smokers and smokers are presented in **Table 3**  Top CpG sites found in Epigenome-Wide Association Study Analysis of Passive SmokingHEPACAM2PRDM2LRP5MARCH4RAB3IP; LOC101928002GAB4INPP54C17orf98TMEM44;EXOC4SEC11ADOCK9MAPKAP1RASSF6SART1CAMTA1CCDC85ASMAD6USP48CAPZBTANC2CENPJ
Genes (19): GAB4, TANC2, USP48, SEC11A, CAMTA1, SART1, MAPKAP1, EXOC4, CAPZB, DOCK9, SMAD6, CCDC85A, RASSF6, PRDM2, LRP5, SPMAP1, CPAP, HEPACAM2, MARCHF4

Column: mmc2.xlsx-Sheet1-Unnamed_5
Caption: Multimedia component 2
Genes (9): GNG12, SEMA3C, LPCAT1, PRSS23, TRAK2, F2RL3, AHRR, CCL16, CFAP74

Column: mmc5.xlsx-Sheet1-Unnamed_5
Caption: Multimedia component 5
Genes (11): SMAD6, F2RL3, CPOX, AHRR, LRP5, LRRN3, ZNF385C, PPCDC, IMMP2L, PRSS23, MARCHF4

Column: mmc5.xlsx-Sheet1-Unnamed_10
Caption: Multimedia component 5
Genes (9): F2RL3, CCL16, SMAD6, MARCHF4, LRP5, CPAP, AHRR, CCDC85A, PRSS23
